Source: Rummagene, which extracts columns of genes from supplementary tables. Genes are given as human symbols even where the study used another organism, and not in the table's order.

Genes (5): PCSK7, IRF6, APOE, PC, SLC7A7
Column: CTM2-13-e1440-s002.docx-39-LPC
Caption: for 30 min at RT with the surface antibody master mix containing antibodies (Table **S1**)  Supporting Information  Click here for additional data file

Paper: PMC10637636
